Paper: PMC9530728
Source: Rummagene, which extracts columns of genes from supplementary tables. Genes are given as human symbols even where the study used another organism, and not in the table's order.

Column: 37_21069.nxml--Population
Caption: of D. antarctica in December 2017, January 2018, and February 2018 are shown in **Table 4**  Average soil surface temperatures in December 2017, January 2018, and February 2018 for each Deschampsia antarctica population studied on Galindez Island. The mean±standard deviation/variance are shownD1D2D4D5D6D7D8D9D11D12
Genes (6): ACKR2, CENPX, DIO2, MAB21L3, UBA7, USE1
